Paper: PMC3317871
Source: Rummagene, which extracts columns of genes from supplementary tables. Genes are given as human symbols even where the study used another organism, and not in the table's order.

Column: 1471-2164-13-107-S6.XLS-high-differentiation-Gene
Caption: less differentiated than synonymous SNPs within LDIs, consistent with purifying selection (see Additional file **6**)  Additional file 6List of non-synonymous SNPs located in HDIs or LDIs with a p-value ≤ 0.05. Candidate loci that might be affected by local adaptation or balancing selection, due to their effect on the transcript, significant level of population differentiation, and location within HDIs or LDIs, respectively  Click here for file
Genes (80): ABCA12 ABCA6 ABCC12 ADAT1 ADCK2 ALMS1 APLF ATXN2 BCAS3 BLTP3B CAPN3 CD300LG CDAN1 CDH7 CDH9 CELSR1 CEP290 CFH CORO7 DRC1 DST ECHS1 EPS15 ERC1 ETFDH F13B F2 FANCA FOXRED2 FREM3 GTF2E1 GYPB HCLS1 HELQ HOXA1 HOXA7 IFNL1 INCENP KRTAP19-8 LAMB4 LARS1 LEPR LLGL2 LRP4 MTA1 MYH15 MYH6 MYLIP NWD1 PBOV1 PHF21A PJA2 PKDREJ PLBD1 PLEKHG4 PLEKHM2 POLG2 POLQ PPP1R3A PROKR1 RHOT2 RTTN SDR42E1 SELP SLC25A39 SLC28A2 SOAT2 SPINK6 SRMS STARD9 TBC1D32 TEX15 TMPRSS11B TP53BP1 TRPV6 TTN ULK4 UTRN ZC3H11D ZFHX2

Column: 1471-2164-13-107-S6.XLS-low-differentiation-Gene
Genes (20): ADGRL4 ATP13A4 BBS2 CENPE CGNL1 DNAH3 FREM1 GLUD2 LRRK2 MKI67 NLRC5 NUDT7 OR10R2 OR10X1 OR13F1 PDCD11 PITRM1 PLEKHH1 PRMT2IP TXNDC16
